Paper: PMC9718113
Source: Rummagene, which extracts columns of genes from supplementary tables. Genes are given as human symbols even where the study used another organism, and not in the table's order.

Column: MOL2-16-4043.nxml--Description
Caption: To investigate the correlation between TM**4**  Correlation analysis of TM4SF18 expression with immune cell‐related markers using TIMER database dataCorCD8+ T cellCD8BPTPRCT cell (general)CD3ECD2B cellCD79ACD27KRT20MonocyteCSF1RTAMCD68IL10M1 macrophageCD80IRF5IL6FCGR1AM2 macrophageMRC1VSIG4MS4A4ANeutrophilsITGAMFUT4Natural killer cellKIR2DL3KIR3DL1KIR3DL2NCAM1NCR1Dendritic cellTHBDNRP1IL3RAITGAXTh1STAT4STAT1Th2STAT6IL13TfhIL21Th17IL17ATregIL2RACCR8STAT5BT cell exhaustionCTLA4LAG3HAVCR2
Genes (42): CCR8, CD2, CD27, CD3E, CD68, CD79A, CD80, CD8A, CD8B, CSF1R, CTLA4, FCGR1A, FUT4, HAVCR2, IL10, IL13, IL17A, IL21, IL2RA, IL3RA, IL6, IRF5, ITGAM, ITGAX, KIR2DL3, KIR3DL1, KIR3DL2, KRT20, LAG3, MRC1, MS4A4A, NCAM1, NCR1, NRP1, PTPRC, STAT1, STAT4, STAT5B, STAT6, STIM1, THBD, VSIG4
